Gene lists read by software from the paper's tables and supplementary files (Rummagene). Names were converted to human gene symbols, whatever the organism studied; row order is not kept.

Genes (9): CREBBP, NOTCH1, TAF1L, PIK3CA, SYNE1, TSC1, CDKN2A, TP53, ROS1
Column: oncotarget-08-59113-s004.xlsx-Table_S3-Unnamed_1
Caption: (SNVs) and 11 out of 11 insertions and deletions (InDels) (100%) could be confirmed (**Supplementary Table 3**)

Genes (125): NOTCH4, STK11, MEN1, PARP1, HRAS, NUP214, IRS2, GATA2, TCF3, PALB2, SDHA, TP53, EP300, NPM1, ADAMTS20, PDE4DIP, ITGA10, HIF1A, FGFR4, CREBBP, PLCG1, PIK3CA, FLT4, CSMD3, NBPF9, RECQL4, BCL9, KMT2A, GRM8, TRIM33, PIM1, ATM, PAX7, IGF2R, IL21R, KDR, CDH5, TCF7L1, POU5F1, DCC, HSP90AA1, CMPK1, SMARCA4, RET, CDKN2A, TAF1L, SETD2, BCR, IL7R, KAT6B, LIFR, EPHB4, RAF1, MTOR, LCK, SYNE1, MSH2, AXL, NFKB2, BLM, CIC, ERBB3, BCL6, KMT2C, RNF213, LRP1B, PTCH1, FANCA, FGFR3, NOTCH1, PLEKHG5, MAGI1, DNMT3A, PIK3R2, ETV4, NTRK3, PRKDC, BCL2L1, THBS1, HNF1A, CDK12, BRAF, UBR5, CYP2D6, STK36, PIK3CG, KEAP1, ERCC2, LTF, SMAD9, FBXW7, FH, CYP2C19, PDGFRB, DST, CDH20, EP400, WT1, MLH1, CDH1, PBRM1, TSC1, AKT2, TET1, TET2, EPHA7, MET, KAT6A, MN1, APC, MYH9, GNAS, PTPRD, IDH1, ROS1, KIT, FANCC, ATRX, FN1, CHEK2, NSD1, BUB1B, NFE2L2, FGFR2, MTR
Column: oncotarget-08-59113-s006.xlsx-Table_S5-Unnamed_0
Caption: 4. In total, we identified 357 variants (127 genes) in 47 patients with OSCC (**Supplementary Table 5**)

Genes (60): ABL1, NOTCH2, TP53, JAK2, ETV4, CDH2, CTNNB1, ATM, ATRX, ATR, CDC73, POU5F1, BCL11B, PBRM1, XPA, NOTCH1, TSC2, CREBBP, ARNT, PALB2, MARK1, EP400, MEN1, ADAMTS20, MLLT10, MARK4, MYH11, CYP2C19, NFKB2, SGK1, IDH1, FN1, TAF1, KAT6B, SMAD4, FLT3, AXL, SETD2, CTNNA1, ROS1, SAMD9, CDKN2A, TLX1, CCND1, PIK3CA, RECQL4, CSMD3, NF1, DST, HLF, TET2, PIK3CG, EPHB1, ERBB4, TAF1L, SYNE1, ABL2, NOTCH4, SNAPC5, PTEN
Column: oncotarget-08-59113-s005.xlsx-Table_S4-Unnamed_0
Caption: in CDKN2A, 3 nonsynonymous mutations in SMAD4, 2 in NOTCH1, and 2 in PIK3CA (**Supplementary Table 4**)

Paper: PMC5601718
